Paper: PMC11250821
Source: Rummagene, which extracts columns of genes from supplementary tables. Genes are given as human symbols even where the study used another organism, and not in the table's order.

Column: 41598_2024_Article_66780.nxml-Table_1-ID
Genes (21): AGER AIF1 C2 ERAP2 FCGR2A FCGR3A FCGR3B FLRT3 HINT1 HLA-DQA2 IL12B IL18R1 IL23R MAPKAPK2 MICB MST1 PARK7 PLAU RIPK2 STAT3 TNFSF15

Column: 41598_2024_66780_MOESM1_ESM.docx-1-protein
Genes (79): ABO ADK AGER AIF1 APOM BPI C2 C7 C9 CADM2 CD274 CFB CHRDL2 CRK CTSZ CXCL10 ENTPD6 EPHB4 ERAP2 FCGR2A FCGR2B FCGR3A FCGR3B FCN1 FLRT3 FOLR2 GKN2 GUCA2B HDGF HEBP1 HGFAC HINT1 HLA-DQA2 HSPA1A HYAL1 ICAM5 IL12B IL18R1 IL1R1 IL1R2 IL23R IL33R INHBC IRF3 ITLN1 KLB LRRC32 LY75 LY9 MAN2B2 MAPKAPK2 MFNG MICB MMP9 MST1 MTAP MXRA8 NADK NCF1 NOG PARK7 PCOLCE2 PIGR PLAU PLCG2 PLG PPIH PRKCB RHOC RIPK2 SERPINF2 STAT3 STX7 TALDO1 TNFRSF1A TNFSF15 TNFSF8 TYMP VSIR

Column: 41598_2024_66780_MOESM1_ESM.docx-2-protein
Genes (32): AGER AIF1 BPI CADM2 ENTPD6 EPHB4 ERAP2 FCGR2A FCGR2B FLRT3 GUCA2B ICAM5 IL1R2 INHBC IRF3 LY9 MMP9 MST1 MTAP MXRA8 NADK PARK7 PIGR PLAU PLCG2 PLG RHOC RIPK2 STX7 TALDO1 TNFRSF1A TYMP

Column: 41598_2024_66780_MOESM1_ESM.docx-3-protein
Genes (8): AIF1 CADM2 FOLR2 HGFAC MST1 PIGR PRKCB VSIR

Column: 41598_2024_66780_MOESM1_ESM.docx-4-protein
Genes (9): ABO C7 CXCL10 FLRT3 HGFAC IRF3 MST1 PRKCB TNFRSF1A
